Paper: PMC10968703
Source: Rummagene, which extracts columns of genes from supplementary tables. Genes are given as human symbols even where the study used another organism, and not in the table's order.

Column: aging-16-205639-s002.xlsx-Sheet1-Supplementary_Table_1_255_lysosome-dependent_cell_death-related_genes
Genes (212): ABL1 ABL2 ACP2 AGFG1 AHR AKT1 ANXA2 APOD AQP2 ARL8B ARSA ATG13 ATG4A ATG5 ATM ATP13A2 BACE2 BAG3 BCL2L11 BECN1 C1QL3 C9orf72 CACYBP CALCOCO2 CAPN1 CBL CBLB CBLL1 CD1D CD274 CD36 CD86 CDK4 CDK6 CFLAR CHEK1 CLCN7 CLDN5 CLOCK CSNK1A1 CSNK1E CTNND1 CTSB CTSD CTSK CTSL CTSV CUL1 DACT1 DAPK1 DDR1 EGF EGFR EI24 FGFR2 FLT1 FOXO3 FYCO1 GAA GABARAP GABARAPL1 GABARAPL2 GABRA1 GBA1 GDF15 GPSM1 GSK3B HCK HDAC6 HERC4 HGS HIF1A HMGB1 HSP90AA1 HSP90AB1 HSPA5 HSPA8 IAPP ICAM1 IFNAR1 IFNAR2 IFNGR1 IGF1R IKBKB IL1B IL1R1 IL6 IL6ST ILKAP IRAK1 IRF3 ITGA5 JAK2 KCNB1 KDM7A LAMP1 LAMP2 LAMTOR5 LGALS8 MAEL MAP1LC3A MAP1LC3B MAP1LC3C MAP3K7 MAPK14 MARCHF1 MCL1 MCOLN1 MCOLN2 MCOLN3 MID1 MITF MKRN2 MREG MSTN MTOR NCOA4 NEDD4 NLRP3 NLRP6 NOTCH3 NUMB OFD1 PARK7 PARP1 PDCD1 PDE1C PEBP1 PHLPP1 PKLR PKM PLEKHM1 PPARG PPIA PRKAA1 PROM1 PTGS2 PTPN11 RAB21 RAB5A RAB7A RB1CC1 RING1 RIPK1 RIPK3 RNF40 RNF41 ROBO3 ROR2 RPS27A RPS6KA3 RPTOR SBF2 SCFD1 SEC22B SERPINB3 SHC1 SHFL SIGLEC15 SIRT1 SLC1A5 SLC2A12 SMCR8 SMPD1 SNAP23 SQSTM1 SRC STING1 STK11 STK4 STUB1 STX5 STX6 TAB2 TAB3 TFEB TGFBR2 TIFAB TMEM131L TNF TNK2 TP53 TRAF2 TRAF6 TRIM21 TRIM25 TRIM28 TRIM69 TSC1 TSC2 UBB UBC UBE2D1 UBE2D2 UBE2D3 UBE2E1 ULK1 ULK2 VAMP7 VAMP8 VCP VHL VPS11 VPS16 VPS18 VPS33A VPS41 VPS4B VTN XIAP XRCC5 YAP1

Column: aging-16-205639-s002.xlsx-Sheet2-Supplementary_Table_2_50_prognosis-related_genes_in_TCGA_and_E-MTAB-1980_cohorts
Genes (48): ACP2 AHR BAG3 CALCOCO2 CBL CLOCK CTSK EGFR FLT1 FYCO1 GABARAP GABARAPL1 GABARAPL2 GPSM1 HGS ICAM1 IFNAR1 IFNAR2 IGF1R IL6 ILKAP LAMTOR5 MAP1LC3C MCOLN2 MCOLN3 NLRP6 OFD1 PDCD1 PEBP1 PHLPP1 PPIA PTGS2 RAB21 ROBO3 ROR2 SBF2 SIGLEC15 SMCR8 STK11 STUB1 TRAF2 TRIM28 UBB ULK1 VPS11 VPS33A VPS4B VTN
